Paper: PMC12681939
Gene lists read by software from the paper's tables and supplementary files (Rummagene). Names were converted to human gene symbols, whatever the organism studied; row order is not kept.

Column: mmc3.xlsx-GlycosylationEnzymes-PROTEIN
Genes (111): A4GALT ABO ALG1 ALG10 ALG11 ALG12 ALG13 ALG14 ALG2 ALG3 ALG5 ALG6 ALG8 ALG9 B3GALNT2 B3GALT1 B3GALT2 B3GALT4 B3GALT5 B3GAT1 B3GAT2 B3GNT2 B3GNT3 B3GNT4 B3GNT5 B3GNT8 B4GALNT1 B4GALNT2 B4GALNT3 B4GALNT4 B4GALT1 B4GALT2 B4GALT3 B4GALT4 B4GALT5 CHST10 CHST2 CHST4 CHST8 CHST9 DAD1 DDOST DOLK DPAGT1 DPM1 DPM2 DPM3 FUT1 FUT2 FUT3 FUT4 FUT6 FUT7 FUT8 FUT9 GAL3ST1 GANAB GCNT2 GCNT3 GNPTAB GNPTG MAN1A1 MAN1A2 MAN1B1 MAN1C1 MAN2A1 MAN2A2 MAN2C1 MANEA MGAT1 MGAT2 MGAT3 MGAT4A MGAT4B MGAT4C MGAT5 MGAT5B MOGS NAGPA OST4 POFUT3 POFUT4 PRKCSH RFT1 RPN1 RPN2 ST3GAL1 ST3GAL2 ST3GAL3 ST3GAL4 ST3GAL5 ST3GAL6 ST6GAL1 ST6GAL2 ST6GALNAC1 ST6GALNAC2 ST6GALNAC3 ST6GALNAC4 ST6GALNAC5 ST6GALNAC6 ST8SIA1 ST8SIA2 ST8SIA3 ST8SIA4 ST8SIA5 ST8SIA6 STT3A STT3B TUSC3 UGGT1 UGGT2

Column: mmc6.xlsx-nat_tumor_down_corr-Phospho_Gene
Genes (1729): AAAS ABCB1 ABHD15 ABI1 ABI2 ABL2 ABLIM1 ABLIM2 ABLIM3 ABRAXAS1 ACACA ACACB ACAP2 ACBD3 ACBD5 ACIN1 ACO1 ACSL3 ACSL4 ACSS2 ACTN1 ACTN4 ACY3 ADAM17 ADAM22 ADAR ADCY9 ADD2 ADD3 AEBP1 AFAP1 AFAP1L1 AFDN AFF4 AFTPH AGAP1 AGAP2 AGAP3 AGFG1 AHCTF1 AHCYL2 AHNAK AHNAK2 AIDA AIFM1 AJM1 AKAP10 AKAP11 AKAP12 AKAP13 AKAP17A AKAP7 AKAP9 AKNA AKR7A2 AKT3 ALDH1A1 ALKBH5 AMFR AMPD2 ANAPC1 ANGEL1 ANGPTL2 ANK2 ANK3 ANKRD28 ANKS6 ANKZF1 ANLN ANO6 ANXA2 ANXA4 AP2A2 AP3D1 APBA1 APBB1 APBB2 APC APOBEC2 APOBR APPL1 APRT AQP8 ARAF ARAP1 ARAP3 ARFGAP2 ARFGAP3 ARFGEF1 ARFGEF2 ARFIP1 ARGLU1 ARHGAP1 ARHGAP21 ARHGAP23 ARHGAP24 ARHGAP25 ARHGAP27 ARHGAP29 ARHGAP31 ARHGAP35 ARHGAP42 ARHGAP45 ARHGAP5 ARHGEF1 ARHGEF12 ARHGEF16 ARHGEF17 ARHGEF2 ARHGEF26 ARHGEF28 ARHGEF37 ARHGEF40 ARHGEF5 ARID4A ARID5A ARID5B ARK2N ARMCX2 ARMCX3 ARPC5 ARRB1 ARVCF ASAP1 ASAP2 ASCC3 ASF1A ATAD2 ATF2 ATF7IP ATG16L1 ATG2B ATL3 ATN1 ATP1A1 ATP5F1B ATP7A ATRX ATXN1 ATXN2 ATXN2L ATXN7L1 AUTS2 AXL BAD BAG3 BAG4 BAIAP2 BAIAP2L1 BAIAP2L2 BAZ1B BCAM BCAR1 BCAS1 BCCIP BCL11B BCL2L11 BCL2L12 BCL2L13 BCL7C BCLAF1 BCLAF3 BCR BEGAIN BHLHA15 BICC1 BICDL2 BLTP1 BLTP3A BLTP3B BLVRA BMP2K BMS1 BNIP3 BNIP3L BOD1L1 BOLA1 BRAF BRAP BRD7 BRD9 BRSK2 BTBD10 BTF3L4 BUD13 C11orf52 C11orf96 C12orf75 C17orf100 C19orf33 C1QBP C1orf116 C1orf226 C2CD5 C6orf47 CABLES1 CAD CADPS CALD1 CALHM5 CAMK1D CAMK2D CAMK2G CAMKK1 CAMKK2 CAMSAP2 CAMSAP3 CANX CAPG CAPZB CARD10 CARD11 CARHSP1 CARMIL1 CARS1 CASK CASKIN1 CASKIN2 CASP4 CASR CAST CAV1 CAVIN1 CAVIN2 CAVIN3 CBFA2T3 CBL CBLB CBX6 CBX7 CC2D1B CCDC102A CCDC149 CCDC186 CCDC6 CCDC86 CCDC88A CCDC92 CCDC9B CCNL1 CCNT2 CCSER2 CCT5 CD163L1 CD2AP CD44 CD74 CDC20 CDC42BPA CDC42BPB CDC42EP1 CDC42EP3 CDC42EP4 CDH11 CDK11A CDK12 CDK13 CDK14 CDK16 CDK17 CDK18 CDKAL1 CDKL5 CDR2L CDS1 CDV3 CEBPD CEND1 CENPA CENPC CEP135 CEP152 CEP170 CEP170B CEP192 CEP350 CEP57 CEP89 CERS2 CFL1 CFTR CGN CHAMP1 CHD2 CHEK2 CHGA CHGB CHMP1A CHORDC1 CHRM3 CIAPIN1 CIC CILK1 CIRBP CKAP5 CLASP1 CLASP2 CLASRP CLCC1 CLDN10 CLDN18 CLDN3 CLGN CLIC3 CLIP1 CLK3 CLMN CLNS1A CLPS CLSPN CMTM4 CNKSR1 CNKSR2 CNN3 CNOT12 CNTROB COBL COBLL1 COG4 COL17A1 COL19A1 COL3A1 COL6A3 COPA COPB1 CPNE1 CRACD CRACDL CRACR2B CREBBP CRK CRTC1 CRTC2 CRTC3 CRYAB CRYBG1 CRYBG2 CRYBG3 CSNK2B CTNNAL1 CTNNB1 CTNND1 CTNND2 CTR9 CTTN CTTNBP2 CTTNBP2NL CUL4A CUX1 CXADR CYB561 CYBRD1 CYLD CYTIP DAAM2 DAB2 DACT3 DAG1 DBN1 DBT DCAF1 DCAF10 DCDC2 DCHS1 DCLK2 DCP1A DDA1 DDR1 DDX20 DDX3X DDX55 DEK DENND1C DENND2B DENND4A DENND4C DENND5A DGCR8 DIP2B DLG5 DMD DMTN DMXL1 DMXL2 DNAJB1 DNAJB4 DNAJC1 DNAJC2 DNAJC21 DNPH1 DOCK10 DOCK11 DOCK2 DOCK5 DOCK6 DOCK7 DOCK8 DOK3 DPYSL3 DR1 DSP DST DTD1 DTNA DTNB DTNBP1 DTX3 DUSP16 DUT DVL2 DYNC1H1 DYNC1LI1 DYNC1LI2 EAPP EBAG9 ECM2 ECT2 EDC4 EEA1 EEF1A1 EEF1AKMT2 EEF1B2 EEF1D EEF2 EEF2K EEPD1 EFS EGFR EHBP1 EHBP1L1 EI24 EIF2AK3 EIF2B4 EIF2S2 EIF3A EIF3G EIF3J EIF4B EIF4ENIF1 EIF4G1 EIF4G2 EIF4G3 EIF5B ELAPOR1 ELF4 ELL2 ELMO2 ELMO3 ELOA EMC4 EML3 EML4 ENC1 ENO1 ENO2 EPB41 EPB41L1 EPB41L2 EPB41L3 EPB41L4B EPHA2 EPPK1 EPRS1 EPS15 EPS8 EPS8L1 EPS8L3 EPSTI1 ERBB2 ERBIN ERICH5 ERMP1 ERO1A ESPN ESRRA ETFA EVL EXOC1 EXOC3L2 EXOC7 EXOC8 FAM114A1 FAM114A2 FAM117A FAM117B FAM161A FAM171A1 FAM174B FAM193A FAM234A FAM234B FAM53B FAM53C FAM76B FAM89B FAM8A1 FARP1 FASN FBH1 FBLIM1 FBP1 FBXL4 FBXO4 FCHO1 FCHO2 FERMT2 FERMT3 FGD3 FGD5 FGD6 FHIP1B FHIP2A FHL2 FILIP1L FKBP15 FKBP3 FLNA FLNB FLNC FLRT2 FMN1 FMNL1 FNDC1 FOSL2 FOXA1 FOXA2 FOXK1 FOXO1 FOXO4 FRMD3 FRMD6 FRMD8 FRYL FSTL1 FXYD1 FYB1 GAB1 GAB2 GAB3 GABPA GAP43 GAS2 GAS2L1 GASK1B GATA4 GATAD2A GATM GCC1 GEMIN2 GFPT1 GFPT2 GIGYF1 GIGYF2 GIT1 GIT2 GJB1 GLCCI1 GMIP GNAS GNG12 GOLGA1 GOLGA2 GOLGA3 GOLGA4 GOLGA5 GOLGB1 GOLPH3 GOLPH3L GORASP2 GPATCH2 GPATCH8 GPBP1L1 GPCPD1 GPHN GPI GPR108 GPR39 GPR84 GPRC5A GPRC5C GPRIN3 GPSM1 GPX1 GRAMD2B GRB10 GRB14 GRIP1 GRIPAP1 GSDME GSE1 GSR GSS GTF2I GTSE1 H1-4 HACD3 HCLS1 HDAC7 HDGFL3 HDLBP HECTD1 HECTD4 HELZ2 HEPH HIC1 HID1 HIRA HMBOX1 HMG20A HMGA1 HMGN1 HMGXB4 HNF1B HNRNPH1 HNRNPK HNRNPU HNRNPUL1 HOMER3 HOPX HPRT1 HPS5 HRC HS1BP3 HSH2D HSP90B1 HSPA12B HSPA4L HSPA5 HSPB1 HSPB8 HSPG2 HUWE1 HYCC1 IBTK IFT43 IGF2BP1 IGF2BP3 IGF2R IK IKZF2 IKZF4 IL16 IL1RAP ILK INF2 INPP5F INPP5J INPPL1 INTS1 IQGAP1 IQGAP2 IQGAP3 IQSEC1 IRAG1 IRAG2 IRF2 IRF2BPL IRS1 IRS2 ISCU ITGA4 ITGA5 ITGB1 ITGB4 ITGB6 ITPR1 ITPR2 ITPR3 ITPRID2 IWS1 JCAD JPH1 JPT1 JPT2 JUN JUP KANK1 KANK2 KANK3 KANK4 KANSL1 KAT14 KAT6A KATNIP KBTBD11 KCNJ8 KCNQ1 KCTD12 KCTD14 KCTD5 KDELR3 KDF1 KDM2B KDM3B KHNYN KIAA0319L KIAA0513 KIAA0930 KIAA1217 KIAA1671 KIF13B KIF16B KIF1A KIF1B KIF20A KIF21A KIF23 KIF26B KIF4A KIFAP3 KIFC3 KLC2 KLC4 KLF12 KLF3 KLF4 KMT2B KMT2D KNG1 KRT13 KRT16 KRT17 KRT18 KRT19 KRT7 KRT8 KRTCAP3 KSR1 L1CAM LAD1 LAMB1 LAMTOR1 LAP3 LARP1 LARP1B LARS1 LASP1 LAT2 LAYN LCP1 LDHA LEMD2 LGALS1 LGALS2 LGALS4 LIG3 LILRB3 LIMA1 LIMCH1 LIMD1 LIMK1 LIMK2 LIN52 LLGL2 LMBRD2 LMCD1 LMNA LMNB1 LMNB2 LMO7 LNPEP LPIN2 LPP LRBA LRCH3 LRCH4 LRIG1 LRMDA LRRC47 LRRK2 LSP1 LSR LTBP1 LUC7L3 LUZP1 LYAR LYSMD1 LYSMD3 LYST LZTS1 LZTS3 MACC1 MACF1 MAD2L1 MAGED2 MAGI1 MAGI3 MAP1A MAP1B MAP1S MAP2 MAP2K2 MAP3K1 MAP3K2 MAP3K20 MAP3K21 MAP3K3 MAP3K5 MAP3K6 MAP3K7 MAP4 MAP4K2 MAP4K4 MAP4K5 MAP7 MAP7D1 MAP7D3 MAPK1 MAPK3 MAPK6 MAPKBP1 MAPRE3 MARCKS MARCKSL1 MARF1 MARK2 MAST2 MAST3 MAST4 MAT2A MATN3 MAVS MBLAC1 MBOAT2 MBOAT7 MCF2L MCM4 MCMBP MDC1 MDH2 MDN1 MEA1 MECP2 MED8 MEF2C MELK METTL14 METTL3 MFAP1 MFF MGA MIA3 MIB1 MICAL1 MICAL2 MICALL1 MICALL2 MIEF1 MINK1 MISP MKI67 MKNK1 MLF1 MLKL MLPH MLXIPL MNX1 MON2 MORC2 MPHOSPH6 MPHOSPH8 MPRIP MPZ MRTFA MRTFB MSN MSTO1 MSX2 MTCL1 MTDH MTFR1L MTMR10 MTMR3 MTMR6 MTSS2 MTUS1 MTUS2 MUL1 MVB12A MVB12B MVP MX2 MXRA5 MYBBP1A MYCBP2 MYCT1 MYEF2 MYH10 MYH11 MYH14 MYH9 MYLK MYLK2 MYO1D MYO1E MYO5B MYO9A MYO9B MYOF MYPN MYRIP N4BP1 NAB1 NADK NASP NAV1 NAV2 NBEAL1 NBEAL2 NCAM1 NCBP3 NCF1 NCKAP5L NCOA3 NCOA6 NCOR1 NCOR2 NDRG2 NDRG3 NDUFV3 NECTIN4 NEDD4L NEFM NEK4 NES NEXN NF1 NFATC1 NFATC2 NFATC3 NFIB NFIC NFKB2 NFKBIB NFXL1 NHERF1 NHLRC2 NHS NHSL3 NIBAN1 NIBAN2 NIN NIPBL NISCH NKAP NKTR NLRC4 NMD3 NMNAT1 NMT1 NOC2L NOLC1 NOP2 NOP56 NOS1 NOSIP NOSTRIN NOTCH1 NPM1 NPR3 NPY NPY1R NR3C2 NRCAM NSFL1C NSRP1 NT5C NTHL1 NUAK1 NUCB1 NUDC NUF2 NUFIP2 NUMA1 NUMB NUP133 NUP214 NUP93 NUP98 OAS1 OAS2 OCIAD1 OGFR OPTN OSBP2 OSBPL10 OSBPL3 OSBPL5 OXR1 OXSR1 P4HB PABIR1 PABIR2 PACS1 PACSIN1 PACSIN2 PACSIN3 PAF1 PAFAH1B2 PAGR1 PAK1 PALLD PALM PALM3 PAM PANK4 PARD3 PARD3B PARD6G PARK7 PARN PARP14 PARP4 PARVA PARVB PATJ PAWR PBRM1 PCDH12 PCDH7 PCF11 PCGF6 PCK2 PCLO PCM1 PCMTD1 PCYT1A PDAP1 PDCD4 PDCD5 PDE1C PDE3A PDE3B PDHA1 PDLIM3 PDLIM4 PDLIM5 PDLIM7 PDXDC1 PDZK1 PDZRN3 PEAK1 PEBP1 PEPD PER2 PEX14 PEX5L PFKM PFKP PFN1 PGAM1 PGK1 PGLS PGM2 PGM3 PGRMC2 PHACTR2 PHACTR4 PHC1 PHF2 PHF23 PHF3 PHF8 PHGDH PHLDA2 PHLDB1 PHLDB2 PHYHIPL PI4K2B PI4KB PIAS1 PICALM PIGB PIGR PIK3AP1 PIK3C2A PIK3C3 PIK3CG PIK3R1 PITPNC1 PITPNM1 PITPNM2 PJA1 PKM PKN1 PKN2 PKP1 PKP2 PKP3 PKP4 PLA2G4A PLA2G4C PLCB1 PLCB3 PLCD3 PLCG1 PLCL2 PLD1 PLEC PLEK2 PLEKHA2 PLEKHA4 PLEKHA5 PLEKHA6 PLEKHA7 PLEKHG1 PLEKHG2 PLEKHG3 PLEKHH2 PLEKHM2 PLEKHO2 PLIN1 PLIN5 PLS3 PLXDC2 PLXNC1 PML PNPLA6 PODXL POF1B POGZ POLD3 POLR1A POLR3GL POMT2 POSTN PPFIBP1 PPFIBP2 PPIP5K1 PPIP5K2 PPL PPM1B PPP1R11 PPP1R12A PPP1R12C PPP1R13B PPP1R13L PPP1R14C PPP1R14D PPP1R18 PPP1R3G PPP1R9A PPP1R9B PPP2R3A PPP2R5E PPP4R2 PPP6R2 PRAG1 PRAM1 PRC1 PRDM10 PRDM16 PREX1 PRIMPOL PRKAA1 PRKAA2 PRKAB1 PRKAB2 PRKACA PRKACB PRKAG2 PRKAR2A PRKAR2B PRKCE PRKCI PRKD1 PRKD3 PRKG1 PROX1 PRP4K PRPF3 PRPF38A PRPH PRPSAP2 PRR12 PRR14 PRRC2A PRRC2C PRSS1 PRSS2 PRX PSEN1 PSMB10 PSMD1 PSMD4 PTBP1 PTDSS1 PTF1A PTGFRN PTPN12 PTPN14 PTPN22 PTPN3 PTPN6 PTPN9 PTPRA PTPRN PTS PUM1 PWWP3B PXN QSOX1 R3HDM1 R3HDM2 RAB11FIP3 RAB11FIP5 RAB31 RAB34 RAB3IP RAB7A RABGAP1L RABL6 RACK1 RAI14 RALGAPA1 RALGAPA2 RALGPS2 RANBP2 RANGAP1 RAP1GAP RAP1GAP2 RAPGEF1 RAPH1 RASAL2 RASAL3 RASGRF2 RASIP1 RASSF2 RASSF4 RAVER1 RB1 RBBP6 RBBP8 RBM12 RBM12B RBM14 RBM15 RBM15B RBM23 RBM4 RBM5 RBPMS RBSN RCSD1 RECQL5 REEP1 REEP4 REEP5 RELCH REPS2 RER1 RESF1 RETREG1 RETSAT RFC1 RFTN1 RHBDF1 RHBDF2 RHPN2 RIOK2 RIPK3 RIPOR2 RLF RNF123 RNF169 RNF216 RNPC3 RNPS1 RPL13 RPL18A RPL22L1 RPL27A RPL30 RPL32 RPL34 RPL37 RPL5 RPL7A RPLP1 RPLP2 RPN1 RPRD1B RPRD2 RPS14 RPS2 RPS26 RPS28 RPS3 RPS6KA3 RPS6KA4 RPS6KB1 RPS6KB2 RPS6KC1 RPS8 RRBP1 RREB1 RRP1 RRP12 RRP8 RTKN RUNX2 RUSC2 RWDD2B S100A11 S100A6 SACK1B SACK1E SACK1F SACK1H SAMD4A SAMSN1 SAP30 SARS1 SASH1 SBF1 SCARF2 SCEL SCFD1 SCG5 SCLY SCML2 SCN7A SCRIB SDC1 SDF4 SDK1 SEC16A SEC16B SEC22B SEC31A SEC61B SEC62 SEC63 SEL1L SELPLG SEMA4B SENP1 SENP2 SEPSECS SERPINA1 SERPINH1 SETMAR SF3A1 SGPP1 SH2D3A SH3BP4 SH3BP5L SH3D19 SH3GL1 SH3KBP1 SH3PXD2A SH3PXD2B SH3RF3 SHANK2 SHANK3 SHC1 SHROOM1 SHROOM2 SHROOM3 SHROOM4 SHTN1 SIDT2 SIK3 SIPA1 SIPA1L1 SIPA1L2 SIRT6 SKAP2 SLA SLAIN1 SLAIN2 SLC12A4 SLC16A1 SLC16A2 SLC16A3 SLC1A2 SLC1A4 SLC20A1 SLC27A2 SLC2A1 SLC2A13 SLC2A4 SLC2A6 SLC35H1 SLC38A1 SLC39A14 SLC39A4 SLC39A7 SLC41A1 SLC43A1 SLC44A3 SLC4A10 SLC4A4 SLC4A7 SLC5A3 SLC8A2 SLC9A3 SLIRP SLK SMARCA2 SMARCA4 SMARCC1 SMARCC2 SMARCD2 SND1 SNTB1 SNTB2 SNX12 SNX14 SNX17 SNX18 SNX2 SNX29 SNX3 SNX6 SNX9 SON SORBS1 SORBS2 SOS1 SOWAHD SP100 SPAG9 SPARCL1 SPATS2L SPCS1 SPCS2 SPECC1 SPEN SPINK1 SPN SPP1 SPP2 SPTAN1 SPTB SPTBN1 SRCIN1 SREK1 SRGAP2 SRP14 SRP68 SRP72 SRPK1 SRPK2 SRPRA SRRM1 SRRM2 SRSF10 SRSF12 SRSF2 SRSF4 SRSF8 SRSF9 SSH1 SSH3 SSR1 SSR3 STARD13 STAT1 STAT2 STBD1 STEAP3 STK10 STK17B STK3 STK38L STK39 STON2 STRA6 STRN STT3B STX4 STXBP5 SUCO SUFU SUN2 SURF2 SURF6 SVIL SYDE1 SYN2 SYNE1 SYNE2 SYNJ1 SYNM SYNPO SYNPO2 SYNRG SYT6 SYTL1 SYTL2 SYTL5 SZRD1 TAB3 TACC1 TACC2 TACC3 TAF12 TAGAP TAGLN TALDO1 TANC2 TAOK1 TAOK2 TARS1 TAX1BP1 TBC1D1 TBC1D10B TBC1D17 TBC1D22B TBC1D23 TBC1D25 TBC1D2B TBC1D30 TBC1D4 TBC1D5 TBC1D9B TBCB TBCK TC2N TCEA3 TCOF1 TDRD3 TEAD1 TECR TEX2 TFAM TFRC TGFB1I1 TGFBI TGS1 TH THAP12 THBS2 THEMIS2 THOP1 THRAP3 THYN1 TIAM1 TINF2 TJAP1 TJP1 TJP3 TLE2 TLE3 TLE4 TLN1 TMC5 TMC7 TMEM115 TMEM163 TMEM200A TMEM201 TMEM245 TMEM51 TMT1A TNC TNFAIP2 TNFAIP3 TNFRSF21 TNIK TNIP2 TNRC6B TNS1 TNS2 TNS3 TNS4 TOB1 TOM1L1 TOP2A TOPORS TP53BP1 TP53I11 TPD52L1 TPD52L2 TPM4 TPX2 TRA2A TRA2B TRAF7 TRAM1 TRAM2 TRAPPC14 TRIM2 TRIM22 TRIM28 TRIM29 TRIM33 TRIO TRIOBP TRIP10 TRIP12 TRIP6 TRMT10C TRPM2 TRPS1 TRRAP TSC1 TSC2 TSC22D3 TSC22D4 TSHZ1 TSNAX TTC14 TTC33 TTC7A TTYH1 TTYH3 TUT4 TWF1 UACA UBA1 UBA5 UBAP2L UBE2J1 UBE2M UBE2O UBR4 UBR5 UCHL3 UCN3 UFL1 UGDH UIMC1 ULK1 UNC5B UQCRFS1 USO1 USP10 USP15 USP20 USP28 USP47 USP5 USP54 UTRN UVSSA VAPA VARS1 VASH1 VAV2 VCAN VCL VEPH1 VGLL4 VILL VIM VIPAS39 VIRMA VPS13D VPS54 VPS8 VSIG2 WAPL WARS1 WASF2 WASHC2C WDFY3 WDR11 WDR20 WDR55 WDR59 WDR62 WDR77 WDR81 WDR91 WDTC1 WIPF1 WIPF2 WIPF3 WNK1 WNK2 WRNIP1 WTIP WWC3 WWTR1 XAF1 XIRP1 XPC XPO4 XRCC1 YAP1 YBX1 YBX3 YEATS2 YLPM1 YOD1 YWHAE ZBTB14 ZBTB20 ZBTB46 ZBTB7A ZC3H13 ZC3H15 ZC3H4 ZC3HAV1 ZC3HC1 ZCCHC17 ZDHHC5 ZEB1 ZFC3H1 ZFHX3 ZFP36 ZFPM1 ZFYVE16 ZFYVE9 ZKSCAN1 ZMYM2 ZMYND11 ZMYND8 ZNF185 ZNF219 ZNF22 ZNF318 ZNF362 ZNF408 ZNF460 ZNF503 ZNF609 ZNF672 ZNF696 ZNF703 ZNF704 ZNF740 ZNF787 ZNF830 ZNF852 ZYX ZZEF1

Column: mmc6.xlsx-nat_tumor_down_corr-Glyco_Gene
Genes (330): A1BG A2M ABI3BP ACP2 ADAM10 ADAM28 ADAM9 ADAMTS12 ADAMTS2 ADCYAP1R1 ADGRF1 AEBP1 AFM AGRN AGT AHSG AKNAD1 AMY1B ANO6 ANPEP APMAP APOB APOH ARSL ASAH1 ATRN AZGP1 AZU1 BGN BSG BTD C1QTNF3 C1R C1S C3 C7 C9 CALCRL CALU CCSER2 CD109 CD34 CD36 CD44 CD47 CD59 CD63 CD68 CDC50A CEACAM1 CEACAM5 CEL CELA3A CELA3B CELSR1 CEMIP2 CERS2 CERS5 CES1 CFH CFHR1 CGB1 CILP CLN5 CLPTM1L CLU CNPY3 COL11A1 COL12A1 COL14A1 COL15A1 COL1A2 COL5A1 COL5A2 COL6A1 COL6A2 COL6A3 COL6A6 COMP CP CPD CPE CPQ CPVL CREG1 CRELD2 CTSA CTSC CTSD CUZD1 DCN DPEP1 DSG2 DUOX2 DUS4L-BCAP29 ECM2 EDEM1 EDEM3 EFEMP2 ELAPOR1 ELMO3 ENPP1 EPCAM ERLIN1 ERO1A ERO1B ERP27 ERP29 F11 F2 FAP FBLN1 FBLN2 FBLN5 FBN1 FETUB FGFR1 FGL2 FKBP10 FKBP9 FN1 FOXRED2 FRAS1 GAA GALNS GANAB GGT7 GLB1 GLG1 GNS GOLM2 GP2 GPNMB GRIN2B GRN GUSB HGSNAT HLA-DPB1 HLA-DRA HMCN1 HNRNPA1 HPX HSP90B1 HSPA13 HSPG2 HYOU1 IGF2R IKBIP IL4I1 INSR INTS7 ISLR ITGA1 ITGA11 ITGA2 ITGA3 ITGA5 ITGA6 ITGAM ITGAV ITGB1 ITGB3 ITGB5 ITGB6 ITIH1 ITIH4 ITIH5 ITPR2 JCHAIN JMJD8 KIF1C KIF21B KNG1 L1CAM LAMA1 LAMA2 LAMA3 LAMA4 LAMA5 LAMB1 LAMB3 LAMC1 LAMC3 LAMP1 LAMP2 LEMD2 LEMD3 LGALS3BP LGMN LIPA LMBRD1 LRG1 LRP1 LRPAP1 LRRC32 LRRC53 LTBP1 LTBP2 LTBP4 LUM LY75-CD302 MACO1 MAN2B1 MAPK11 MFAP4 MIA3 MPO MRC2 MSH6 MUC5AC MUC5B MXRA5 NAV2 NBEAL1 NBL1 NCLN NCOA1 NCOR1 NCSTN NID2 NOMO1 NPTN NRCAM NUP210 NUP98 OBI1 OLFM4 OLFML3 ORM1 ORM2 OS9 P3H1 P3H3 P3H4 P4HA1 P4HA2 PAPPA PCLO PCYOX1 PDIA2 PECAM1 PIGN PIGR PLAU PLBD1 PLOD1 PLOD2 PLOD3 PLTP PLXNA2 PLXNB2 PM20D1 PNLIP POGLUT3 PON2 POSTN PPT1 PRELP PRKCSH PSAP PTGFRN PTGS2 PTK7 PXDN RAG1 RCN1 RCN3 RGS4 RPN1 RPN2 SCARB2 SEL1L SEL1L3 SEMA3B SEMA3C SEMA7A SERPINA3 SERPINA5 SERPINC1 SERPING1 SERPINH1 SERPINI1 SFRP4 SIL1 SLC3A1 SLC44A4 SLC6A14 SLIT3 SMC4 SOD3 SORT1 SPARC SPINT2 SSR1 SSR2 STAB1 SUCO SULF1 SUMF1 SUMO1 SUN2 SUSD2 TACSTD2 TDRD5 TF TFRC THBS1 THBS2 THBS3 THY1 TIMP1 TINAGL1 TM9SF3 TMED6 TMEM131 TMEM245 TMEM74 TNC TNFAIP6 TOR1AIP1 TOR4A TSPAN1 UGGT1 UGT1A9 UGT8 UNC80 VCAN VTN ZDHHC11 ZRANB3
